Paper: PMC6101369
Gene lists read by software from the paper's tables and supplementary files (Rummagene). Names were converted to human gene symbols, whatever the organism studied; row order is not kept.

Column: pone.0202162.s001.csv--Functional_area_Time
Caption: Data used in Fig 6.This comma separated value (CSV) file contains the departure taxi flow presented in Fig 6(a) and the arrival taxi flow data presented in Fig 6(b). The first column contains functional zone data, and the other column contains the daily taxi flow of each functional zone.(CSV)  Click here for additional data file
Genes (6): ATP5PF, F2, F3, F5, F7, F8
